Paper: PMC10104130
Gene lists read by software from the paper's tables and supplementary files (Rummagene). Names were converted to human gene symbols, whatever the organism studied; row order is not kept.

Column: media-1.xlsx-Supp_Table_6-gene
Caption: the spatial cluster (Fig 1a). We analyzed brain-wide scRNA-seq data (from Ximerakis et al.17, **Table S1**)
Genes (55): ADAMTS9, ADAMTSL3, AEBP1, AQP4, CALCRL, CCDC85A, CD44, CLIP4, CLU, CNTN1, CPAMD8, CTNNA3, DCLK1, DCLK2, DNER, FRMPD2, GFAP, GYG2, HSPA1A, HSPB8, ITGBL1, KCNN2, LUZP2, MAP7, MARCHF3, MYO5C, MYOC, NAV2, NFASC, NFIA, NFKB1, NRXN3, NUPR1, PDZRN4, PLCB4, PLEKHA5, PLXDC2, PPP1R12B, PRTG, ROCK2, SERPINI2, SIDT1, SLC38A1, SLC38A2, SLCO3A1, SMOC1, SORBS1, SRPX, ST6GAL1, STXBP5L, SYNPO2, TTN, UBC, WDR49, ZNF273
